Gene lists read by software from the paper's tables and supplementary files (Rummagene). Names were converted to human gene symbols, whatever the organism studied; row order is not kept.

Genes (8): ATM BARD1 BRCA1 BRCA2 CHEK2 PALB2 RAD51C RAD51D
Column: 41416_2025_3117_MOESM1_ESM.pdf-50-Unnamed_0; 41416_2025_3117_MOESM1_ESM.pdf-51-Unnamed_0

Paper: PMC12449465
